Gene lists read by software from the paper's tables and supplementary files (Rummagene). Names were converted to human gene symbols, whatever the organism studied; row order is not kept.

Genes (108): ACTL7A, LELP1, TEX101, TOP2A, TEX38, UPF3A, SPATS1, TSKS, SAMD4A, HSPA2, YBX3, TPR, TMCO2, CLGN, NUPR2, HSPA1A, APH1B, SPARC, ATP5IF1, PPP3R2, CYLC2, CAPZA3, GARIN1B, CALM2, ZCWPW1, SPINT2, TPPP2, KHDRBS1, CETN1, SBNO1, PARK7, LAPTM4A, SPINK2, WASF2, SMC3, PTGDS, DBF4, CKS2, COPRS, JUN, RAN, GTF2A2, TEX30, STK31, HMGB4, PSAP, CCNI, GSG1, TNP1, LYPD4, TMSB10, H2AZ1, MORF4L1, AKAP12, BCAP31, SH3RF2, GTSF1L, SHCBP1L, H2AJ, OAZ3, PRM1, NUP188, SMCP, CNTRL, GKAP1, CFAP210, TMCO5A, PTTG1, HMGB2, ARL6IP1, KPNB1, AKAP1, CCT6B, CCDC54, MNS1, FOSB, HMGA1, COX7A2, LDHC, KDM5B, CLU, JUNB, ANKRD7, SELENOS, TERF2IP, KNL1, SETX, LRWD1, CFAP53, CARHSP1, HORMAD1, AKAP4, C10orf62, PRM2, TKTL1, RNASE1, MLLT10, FOS, TUBA3C, CST3, CCDC110, NDUFAF3, UBQLN3, CCSER2, SYCP2, FBXO25, EGR1, TBL2
Column: pbio.3002369.s049.xlsx-S27_Fig-Adjacency_matrix_of_the_gene_association_network_of_oxidative_phosphorylation_pathway
Caption: mouse spermatogenesis dataset based on Seurat and filtered the pathways by p.adj < 0.001 (**S6 Data**)  Supporting data for Fig 7, S26, S27 and S28 Figs.(XLSX)  Click here for additional data file

Genes (92): MT-CO1, GPX1, HSP90B1, ATP1B3, HSP90AA1, LTB, HNRNPA2B1, CHCHD2, PTMA, MZB1, SSR4, MT-ND2, CLIC1, CD52, HSPA8, HLA-DPB1, PPIA, NFKBIA, CYBA, RPS2, JUN, CD79A, MS4A1, B2M, RPL15, FOS, HLA-DQB1, PFN1, MT-ND4, RPL10, PPIB, BIRC3, BANK1, RPLP0, FTL, SAT1, RPS15A, RALGPS2, JUNB, CREB3L2, ATF4, MYL12A, JCHAIN, SUB1, OAZ1, IER2, TMSB4X, MTDH, HLA-DRA, NPM1, RAC2, MT-CYB, S100A6, ARPC2, CFL1, PDIA4, TMSB10, RPLP1, HLA-A, CD74, EIF1, UBB, H3-3A, MT-CO3, HSPA5, HLA-C, MT-CO2, HSP90AB1, TMBIM6, HLA-DPA1, MYL6, CANX, ACTG1, TAGLN2, ATP5MG, YBX1, RPS18, HMGB1, ACTB, ARPC1B, MT-ATP6, PLCB1, CD53, TTF2, FTH1, CD79B, RPL41, DUSP1, CORO1A, HLA-DQA1, ISG20, HLA-DRB1
Column: pbio.3002369.s051.xlsx-S29_Fig-Adjacency_matrix_of_the_gene_association_network_of_the_thyroid_hormone_synthesis_pathway
Caption: The data underlying this figure can be found in **S8 Data**  Supporting data for S12, S16, S29, S30, S31, S32, S33, S34 and S36 Figs.(XLSX)  Click here for additional data file

Paper: PMC10681325
